Paper: PMC11408854
Source: Rummagene, which extracts columns of genes from supplementary tables. Genes are given as human symbols even where the study used another organism, and not in the table's order.

Column: mmc1.docx-7-Gene_Symbol
Genes (231): ABAT ACYP2 ADCY2 ADCYAP1R1 ADGRB2 ADGRL3 ALDOC AMER2 ANTKMT APBA2 APBB1 APC2 ARNT2 ASIC1 ASPNAT ASTN1 ATAT1 ATP1B2 ATP6V0E2 B3GAT1 B4GALNT4 B4GAT1 BAALC BBS2 BCAN BMERB1 BRD3OS BTBD17 C12orf76 C2orf80 CACNG7 CADM4 CDH10 CDH20 CDKL3 CERS1 CHADL CHST10 CLIP2 CLIP3 CMTM5 CNIH2 CNRIP1 CORO2B CPT1C CRB1 CRMP1 CSPG5 CTNNA2 CTNND2 CUEDC2 DCAKD DCLK2 DDX25 DENND5A DIPK1C DISP3 DNER DPF1 DPP6 DPYSL2 DPYSL4 DPYSL5 DTNA ELAVL3 ENHO ENKUR FAM107A FAM131B FAM168A FAM181B FAM219A FAM228B FAM229B FBXO44 FEZ1 FGF1 FMN2 FRMD5 FRMPD3 FSD1 FXYD6 FYN GABARAPL2 GAREM2 GDAP1L1 GDF1 GDI1 GFAP GNAO1 GPM6A GPM6B GPR162 GPR173 GPR37L1 GPRC5B GPSM1 GRIA3 GRIK4 HEPACAM HEPN1 HES6 HEY1 HSD11B1L IGSF9B IL17D JAKMIP2 JAM2 KCNIP1 KCNJ10 KCNQ2 KLHL25 LHFPL4 LIX1 LMTK3 LRRC4B LRRC4C LSAMP MAGED4B MAGI2 MAP2 MAP4 MAPK8IP1 MAPT MLC1 MT3 MTSS2 MVB12B NACC2 NCAM1 NDRG2 NIM1K NKAIN3 NKAIN4 NLGN2 NLGN3 NLRP1 NOVA1 NOVA2 NPAS3 NRCAM NRXN2 NTRK3 OLIG1 OLIG2 PAQR6 PCBP4 PCDHGC3 PDZD4 PEA15 PHLPP1 PHYHIPL PIANP PLEKHB1 PLXNB3 PMP2 PNMA1 POMGNT2 POMT1 POU3F2 PPP2R2B PTPRZ1 PURG QKI RAB33A RAB41 RASGEF1C RASL10A REEP2 RFTN2 RFX4 RGMA RND2 RNF208 ROM1 RTL8C RTN3 SALL2 SALL3 SAMD14 SCD5 SCHIP1 SCRG1 SEPTIN3 SEPTIN8 SERP2 SFXN5 SHISA4 SHISA7 SIRT2 SLC1A3 SLC22A17 SLC45A1 SLITRK2 SMARCD3 SMIM45 SMOX SNN SOX8 SPACDR SPTAN1 SRR STMN4 SYT11 TAFA5 TCEAL2 THRA THTPA TMEM121 TMEM198 TMEM240 TMEM59L TMOD2 TMPRSS5 TRIM9 TSC22D4 TSPAN7 TTBK1 TTYH1 TTYH2 TUBA1A TUBB2B TUBG2 VXN WASF3 WBP2 ZBTB47 ZCCHC18 ZCCHC24 ZNF843 ZNF853
